Gene lists read by software from the paper's tables and supplementary files (Rummagene). Names were converted to human gene symbols, whatever the organism studied; row order is not kept.

Genes (8): NR1H3, BATF3, EGR2, STAT1, IRF5, STAT2, ETV3L, IRF7
Column: IMM-174-100-s002.docx-0-TF

Genes (10): BATF2, TFEC, IRF5, STAT1, IRF9, BATF3, SP100, IRF8, SP140, IRF7
Column: IMM-174-100-s002.docx-1-TF

Genes (19): MX2, OAS1, IFIT2, OAS2, MX1, USP18, IRF7, STAT2, IRF9, CXCL11, OAS3, CXCL10, IFIT1, IRF5, STAT1, IFI27, IFITM3, RSAD2, ISG15
Column: IMM-174-100-s002.docx-3-Urate_correlations

Paper: PMC11652411
